Paper: PMC4459393
Gene lists read by software from the paper's tables and supplementary files (Rummagene). Names were converted to human gene symbols, whatever the organism studied; row order is not kept.

Column: ddv119.nxml--EWAS_results
Caption: We identified 2**3**  Probes at which cord blood methylation is associated with birth weightChrARID5BPLD2CHD5RARALOC201651CCHCR1;TCF19CFI;CFIDOCK6NHSL1NFIXLTAHOXA3ITPRIPMAEA
Genes (11): MAEA ITPRIP RARA CHD5 ARID5B NFIX LTA HOXA3 NHSL1 PLD2 DOCK6

Column: supp_ddv119_ddv119supp.docx-0-EWAS_Results
Caption: Supplementary Data
Genes (138): WNT10A RASGEF1A SPATA33 CLIP2 ANKRD11 NCOR2 CREM EBF4 PDZK1IP1 IL21R LPCAT3 EFCC1 ARID3A CCDC88C DCTN2 CHD5 MATN2 MCF2L ZFHX3 NSMCE1 HLCS FBRSL1 IGF2BP1 MSI2 ERG VPS37B CCDC33 ZMAT5 CPLANE2 INKA2 RAB8B KCNH2 FAM163A ADGRF1 CRIM1 CELF2 ATP2A3 YPEL3 GNAI2 PSMB8 LDHD MSRB3 SPRYD3 SYNJ2 PLCL2 CILP RAI1 HTT COL13A1 ELFN1 PRDM16 GLIS1 ZC3H3 FBXO31 NHSL3 RAP1GAP2 XPO7 BCL9 BLCAP PPP1R10 RARA AVP DVL3 TBL1XR1 ADCY7 PRR5L CXXC5 LEPROTL1 BSN ARHGAP22 DOCK6 PRKAR1B USP2 MYCT1 LGALS9C SBNO2 CDC50A PLCH2 ARMH1 TRPC4AP SNX20 ARHGAP45 JAKMIP1 MMP15 PIK3IP1 TNFRSF8 SCHIP1 PTDSS2 BAHCC1 LGALS9B KCMF1 TGFB2 RPS6KA2 TRERF1 PSMC5 ETV6 CHD4 APBA2 ABCC1 XXYLT1 TNS2 FBLN7 DNAJC17 SFSWAP CASP10 CMIP CLDN5 ZNRF1 CRLF3 PLCH1 NIN NKD1 VMP1 CCDC9B FITM1 DUSP5 GRK2 APOBEC3A ZBTB16 LASP1 SPPL2B ZC3H12D ATP11A ZSCAN18 LRCH1 RNF44 CAND2 AOC2 TMEM45B TSNARE1 ITIH1 SLC6A7 PYCR2 PARD3B COL9A3 CCDC102A CDKN2C TMEM176B
